Paper: PMC11539379
Gene lists read by software from the paper's tables and supplementary files (Rummagene). Names were converted to human gene symbols, whatever the organism studied; row order is not kept.

Column: ijmsv21p2694.nxml-Table_5-Block
Genes (14): ACE ACTG1 AGT AGTR1 ASAH1 CAT CTSG CYP11B2 GAA GGT1 ITGA2B LRP6 PPARG SERPINA1
